Paper: PMC320498
Gene lists read by software from the paper's tables and supplementary files (Rummagene). Names were converted to human gene symbols, whatever the organism studied; row order is not kept.

Column: 1477-7827-2-4.nxml--MUCIN_TYPE
Caption: While probably the best studied, MUC**1**  Mucin Expression in the UterusSoluble or Gel-formingMUC2MUC5ACMUC6MUC8MUC9MUC19TransmembraneMUC1MUC3MUC4MUC10-18
Genes (7): MUC1 MUC19 MUC2 MUC4 MUC5AC MUC6 MUC8
